Paper: PMC9210821
Gene lists read by software from the paper's tables and supplementary files (Rummagene). Names were converted to human gene symbols, whatever the organism studied; row order is not kept.

Column: 12864_2022_8657_MOESM2_ESM.xlsx-Table_S1-Table_S1_The_top_8_most_significantly_affected_differentially_expressed_genes_in_Hu_sheep_and_Tibetan_sheep
Caption: RNA-Seq analysis of the two sheep breeds showed a total of 2**1**  Additional file 2: Table S1. The top 8 most significantly affected differentially expressed genes in Hu sheep and Tibetan sheep. Table S2. Primers used in this study for RT-qPCR
Genes (7): EIF4EBP1 GRB10 HGF MSC PAOX SELENBP1 TBX15
